Gene lists read by software from the paper's tables and supplementary files (Rummagene). Names were converted to human gene symbols, whatever the organism studied; row order is not kept.

Genes (125): ASH2L, BRIX1, CENPC, CENPV, DDX10, DDX18, DDX21, DDX24, DDX27, DDX31, DDX51, DDX54, DDX56, DHX33, DNTTIP2, EPB41L5, FMR1, FTSJ3, GAR1, GLYR1, GNL2, GNL3, GTPBP4, GZF1, H2AC11, H2AX, HJURP, HNRNPCL1, HNRNPM, HP1BP3, ILF3, LARP1, LIN28B, LYAR, MAK16, MKI67, MPHOSPH10, MRPL43, MRPS5, MYBBP1A, MYEF2, NIFK, NIP7, NMNAT1, NOC2L, NOC3L, NOL12, NOP16, NOP2, NOP53, NPM1, NPM3, NSA2, NSD2, NUCLEOLIN, NVL, PELP1, PES1, POP1, POP4, POP5, POP7, PPAN-P2RY11, PUM3, RBM28, RBM34, REXO4, RIOX2, RMP64, RPF1, RPF2, RPL10A, RPL12, RPL13, RPL13A, RPL14, RPL15, RPL17, RPL18A, RPL19, RPL23A, RPL26L1, RPL27, RPL3, RPL35, RPL36AL, RPL37A, RPL3L, RPL4, RPL5, RPL6, RPL7, RPL7A, RPL7L1, RPL8, RPLP0, RPLP2, RPP14, RPP25, RPP38, RPP40, RPS13, RPS24, RPS26, RPS3A, RPS8, RPS9, RRP1B, RRP8, RRS1, RSL1D1, RSL24D1, SCML1, SDAD1, SENP5, SURF6, TENT4B, TEX10, URB1, USP36, XRN2, ZFP62, ZNF22, ZNF668, ZNF800
Column: elife-13571-supp2.xlsx-Funtional_annotation_table-ID
Caption: file 1 and 78.8% were annotated with GO terms indicating association with membrane-less organelles (**Supplementary file 2**)  GO term associations of NPM1 binding proteins.DOI: http://dx.doi.org/10.7554/eLife.13571.031

Genes (132): ASH2L, BRIX1, BUD13, C1orf35, CENPC, CENPV, DDX10, DDX18, DDX21, DDX24, DDX27, DDX31, DDX51, DDX54, DDX56, DHX33, DNTTIP2, EPB41L5, FMR1, FTSJ3, FYTTD1, GAR1, GLYR1, GNL2, GNL3, GTPBP4, GZF1, H2AC11, H2AX, HJURP, HNRNPCL1, HNRNPM, HP1BP3, ILF3, KRI1, LARP1, LIN28B, LLPH, LYAR, MAK16, MKI67, MPHOSPH10, MRPL43, MRPS5, MYBBP1A, MYEF2, NIFK, NIP7, NMNAT1, NOC2L, NOC3L, NOL12, NOP16, NOP2, NOP53, NPM1, NPM3, NSA2, NSD2, NUCLEOLIN, NVL, PELP1, PES1, POP1, POP4, POP5, POP7, PPAN, PUM3, RBM28, RBM34, REXO4, RIOX2, RMP64, RPF1, RPF2, RPL10A, RPL12, RPL13, RPL13A, RPL14, RPL15, RPL17, RPL18A, RPL19, RPL23A, RPL26L1, RPL27, RPL3, RPL35, RPL36AL, RPL37A, RPL3L, RPL4, RPL5, RPL6, RPL7, RPL7A, RPL7L1, RPL8, RPLP0, RPLP2, RPP14, RPP25, RPP25L, RPP38, RPP40, RPS13, RPS24, RPS26, RPS3A, RPS8, RPS9, RRP1B, RRP8, RRS1, RSL1D1, RSL24D1, SCML1, SDAD1, SENP5, SPTY2D1, SURF6, TENT4B, TEX10, URB1, USP36, XRN2, ZFP62, ZNF22, ZNF668, ZNF800
Column: elife-13571-supp1.xlsx-Sheet1-Gene
Caption: least one R-motif (RXn1R, where X is any amino acid and n1 ≤ 2; **Supplementary file 1**)  NPM1 binding proteins, their identified R-motifs and predicted NoLSs.DOI: http://dx.doi.org/10.7554/eLife.13571.030

Paper: PMC4786410
